Source: Rummagene, which extracts columns of genes from supplementary tables. Genes are given as human symbols even where the study used another organism, and not in the table's order.

Genes (11): AQP3, BLOC1S2, BTN2A2, FRS3, FUBP1, MARCHF1, TMA16, ZKSCAN3, ZKSCAN4, ZSCAN26, ZSCAN9
Column: CAM4-14-e71301-s001.docx-1-Supplementary_Table_2_Performance_of_thirteen_genes_located_at_genomic_loci_at_least_2_Mb_away_from_any_GWAS-identified_lung_cancer_risk_variants_in_all_types_2

Paper: PMC12529646
